Gene lists read by software from the paper's tables and supplementary files (Rummagene). Names were converted to human gene symbols, whatever the organism studied; row order is not kept.

Genes (39): AGAP2 ALOX12 BAZ1A BAZ2B CA3 CEACAM16 CYP2U1 DLGAP1 DMPK ENTPD3 FGF14 HORMAD2 IQCH ITGA6 KIAA1671 KMT2E LBX2 MAGI2 NUTM2A NUTM2B OIP5 OSTN PCDH9 POU6F2 PRKCQ SACK1A SBNO1 SLC25A21 SOX9 TICAM2 TMC3 TRAM2 TTC28 TTN ZNF232 ZNF529 ZNF566 ZNF667 ZNF710
Column: 12864_2024_11017_MOESM18_ESM.xlsx-Supplementary_Table_9-S_no_expression

Paper: PMC11603882 (part 3 of 3)
